Paper: PMC8777524
Source: Rummagene, which extracts columns of genes from supplementary tables. Genes are given as human symbols even where the study used another organism, and not in the table's order.

Column: 12672_2021_Article_401.nxml--Unnamed_0
Caption: As shown in Table **1**  Summary of mRNA expression in breast cancer specimensIL18R1Positivity rangeIntensityLocalizationLTBCD53Jaw1TRIMPTPRCAP
Genes (5): CD53 IL18R1 LTB PTPRCAP TRAT1
